Paper: PMC8121632
Source: Rummagene, which extracts columns of genes from supplementary tables. Genes are given as human symbols even where the study used another organism, and not in the table's order.

Column: main.nxml--Immune_cell
Caption: SEMA3F with biomarkers of immune cells in HCC using GEPIA database. As listed in **Table 2**  Correlation analysis between SEMA3F and biomarkers of immune cells in HCC determined by GEPIA databaseB cellCD79ACD8+ T cellCD8BCD4+ T cellM1 macrophageIRF5PTGS2M2 macrophageVSIG4MS4A4ANeutrophilITGAMCCR7Dendritic cellHLA-DQB1HLA-DRAHLA-DPA1CD1CNRP1ITGAX
Genes (16): CD8B, HLA-DPA1, CD4, HLA-DQB1, CD8A, MS4A4A, IRF5, CD79A, ITGAM, CD1C, VSIG4, HLA-DRA, NRP1, CCR7, ITGAX, PTGS2
